Gene lists read by software from the paper's tables and supplementary files (Rummagene). Names were converted to human gene symbols, whatever the organism studied; row order is not kept.

Genes (8): C3, C5, C7, C4A, C9, C12orf57, C6, C2
Column: SC-015-D3SC05281H.nxml--Extrapolated_targets; SC-015-D3SC05281H-s001.pdf-0-Targe; SC-015-D3SC05281H-s001.pdf-1-Targe

Paper: PMC11134411
